Source: Rummagene, which extracts columns of genes from supplementary tables. Genes are given as human symbols even where the study used another organism, and not in the table's order.

Genes (7): ARID5B, ELF2, IRF1, NCOA2, SATB1, SP140L, ZNF266
Column: ijms-16-01755.pdf-0-Gene

Paper: PMC4307332
